Gene lists read by software from the paper's tables and supplementary files (Rummagene). Names were converted to human gene symbols, whatever the organism studied; row order is not kept.

Genes (22): CDKN2A, PDLIM4, DAPK1, CDH1, PTEN, MLH1, TIMP3, GSTP1, TP73, RASSF1, NEUROG1, ESR1, CDH13, FHIT, SOCS1, BRCA1, RARB, WIF1, RUNX3, VHL, APC, MGMT
Column: mmc2.xlsx-Table_5_Figure_6-HUMAN_XENOGRAPH
Caption: Multimedia component 2

Genes (90): TINF2, ARNT, UQCRFS1, ETS2, SLC2A1, IGFBP5, EPO, CDC20, GPD2, G6PD, OCLN, MCM2, FASLG, IGFBP7, ADM, XIAP, DSP, SOD1, CASP2, SOX10, PPP1R15A, TBX2, SNAI3, TERF2IP, ACSL4, DKC1, KDR, SNAI2, ACTB, E2F4, AURKA, CPT2, STMN1, PINX1, SLC25A16, TNKS2, BCL2L11, KRT14, APAF1, MAP2K3, FGF2, IGFBP3, MAP2K1, WEE1, LDHA, SERPINB2, MKI67, CA9, PGF, B2M, ACLY, HPRT1, DDB2, LIG4, CCL2, FOXC2, VEGFC, TERF1, ERCC3, PFKL, ERCC5, COX5A, LPL, ATP5F1A, CASP9, CDH2, SKP2, GAPDH, CCND3, RPLP0, MAPK14, NOL3, POLB, TEP1, TNKS, TEK, GADD45G, HMOX1, SNAI1, FLT1, ANGPT1, SERPINF1, BMI1, CFLAR, DDIT3, CCND2, CASP7, GSC, ANGPT2, BIRC3
Column: mmc1.xlsx-Table_2-6-Unnamed_1
Caption: Multimedia component 1

Genes (89): BIRC3, ACLY, ACTB, CASP2, PGF, CA9, SNAI1, DSP, B2M, BCL2L11, SNAI2, XRCC4, IGFBP3, TNKS2, BMI1, TNKS, STMN1, LIG4, PFKL, TINF2, ERCC5, SLC2A1, MAP2K1, VEGFC, UQCRFS1, MAP2K3, IGFBP5, FOXC2, GPD2, ARNT, IGFBP7, E2F4, MCM2, CCL2, OCLN, G6PD, CASP9, SLC25A16, RPLP1, CPT2, SKP2, FLT1, CFLAR, COX5A, DDB2, SIRT2, SNAI3, CCND2, EPO, PPP1R15A, DKC1, CCND3, LDHA, ANGPT1, ETS2, FGF2, KDR, NOL3, ERCC3, ATP5F1A, ING1, SOD1, WEE1, ANGPT2, TERF2IP, LPL, HPRT1, AURKA, FASLG, TEP1, GADD45G, ADM, SERPINF1, TBX2, CASP7, PINX1, XIAP, ACSL4, KRT14, SERPINB2, APAF1, CDH2, HMOX1, MKI67, TEK, ATRX, SOX10, GSC, CDC20
Column: mmc1.xlsx-Table_2_3_4-1-Unnamed_1; mmc1.xlsx-Table_4-2-Unnamed_1; mmc1.xlsx-Table_2_4-3-Unnamed_1; mmc1.xlsx-Table_4-4-Unnamed_1; mmc1.xlsx-Table_2_4-5-Unnamed_1; and 1 more
Caption: Multimedia component 1

Paper: PMC6889650
